Gene lists read by software from the paper's tables and supplementary files (Rummagene). Names were converted to human gene symbols, whatever the organism studied; row order is not kept.

Genes (8): C15orf40, MFSD1, ZBED5, RIC3, TMF1, PPP3CB, HERC2, RIPK1
Column: srep20369.nxml--Gene
Caption: to be present in the proband (III.3) but not in any other family members (**Table 1**)  Variants of potential significance identified in familyValidatedRIC3RIPK1ZBED5HERC2Not ValidatedTMF1MFSD1PPP3CBC15orf40

Paper: PMC4738289
